Paper: PMC7694051
Gene lists read by software from the paper's tables and supplementary files (Rummagene). Names were converted to human gene symbols, whatever the organism studied; row order is not kept.

Column: cancers-12-03118.nxml--Targeted_Gene
Caption: their effect on PTC cells from the 137 studies were selected and presented in **Table 1**  Targets of epigenetic alterations in papillary thyroid carcinoma (PTC)JAK1LMO4SPHK1DGCR5CXCL12CCNG2WNTIRS1ZNRF2HIF1αMUC4GPER1AEG-1YY-1SphK2FOXO1FGFR2MAL2-ZEB1E2F7BRAFARFGEF1DLG1-AS1FSTL1KIAA1199RAC1RET/AKTLRP6Raf1HMGB1TSPAN13YAP1CDC23ROCK1PLXNC1SPARCFN1PSMD10NOB1CCDC67SOS1Gli1FOXE1, ITGA3SLC25A1ICAM1GABPAOTUB2SNAI1ITGA6DNMT3AKDM5BSTON2Wnt5aWWTR1ATAD2MAP2K4Sphk2TENM1BDNFHey2FOXM1MAPK1TMPRSS4VEGFAMIATPDPK1SOX11PRKACBCXCL16MSI2C8orf4WNT1Bcl-2BRAF(V600E)SOX12CHL1 *SCAITRIM29CCNG1AKT3WntAkt1VHLEGR2PAX9IRS2SDHBLRRK2CCND2Rap1bFGF-5 *IL17RDKITTLR4PTEN/SFR4SOX2SLC1A5RECKMAP4K3TGFBI, COL4A1SP1STAT3c-MycCCDC6ZEB2S100A4NF2CBLPTENBRD4PPP2R2AIGF1RKLK7SLPIp27kip1ARPP19HMGA2PLK1PSMB8JAK2/STAT3
Genes (97): AKT3, ARFGEF1, ARPP19, ATAD2, BCL2, BDNF, BRAF, BRD4, CBL, CCDC6, CCND2, CCNG1, CCNG2, CDC23, CEMIP, CXCL12, CXCL16, DEUP1, DNMT3A, E2F7, EGR2, FGFR2, FN1, FOXM1, FOXO1, FSTL1, GABPA, GPER1, HMGA2, HMGB1, ICAM1, IGF1R, IL17RD, IRS1, IRS2, ITGA6, JAK1, KDM5B, KIT, KLK7, LMO4, LRP6, LRRK2, MAL2, MAP2K4, MAP4K3, MAPK1, MSI2, MTDH, MUC4, MYC, NF2, NOB1, OTUB2, PAX9, PDPK1, PLK1, PLXNC1, PPP2R2A, PRKACB, PSMB8, PSMD10, PTEN, RAC1, RECK, ROCK1, S100A4, SCAI, SDHB, SLC1A5, SLC25A1, SLPI, SNAI1, SOS1, SOX11, SOX12, SOX2, SP1, SPARC, SPHK1, STAT3, STON2, TCIM, TENM1, TLR4, TMPRSS4, TRIM29, TSPAN13, VEGFA, VHL, WNT1, WWTR1, YAP1, YY1, ZEB1, ZEB2, ZNRF2
